Paper: PMC8132191
Gene lists read by software from the paper's tables and supplementary files (Rummagene). Names were converted to human gene symbols, whatever the organism studied; row order is not kept.

Column: v1.xml-Table_1-Nearest_gene
Genes (6): CDKAL1 GLIS3 HNF1A IGF2BP2 MTNR1B TCF7L2
